Paper: PMC4408943
Source: Rummagene, which extracts columns of genes from supplementary tables. Genes are given as human symbols even where the study used another organism, and not in the table's order.

Column: dddt-9-2285.nxml--Target
Caption: DNA Master-PLUS SYBR Green I (Thermo Fisher Scientific). The designed primers are shown in **Table 1**  Sequences of primers used in real-time polymerase chain reaction experimentGAPDHCathepsin KTRAPCOX-2MMP-3RANKLOPG
Genes (6): GAPDH MMP3 PTGS2 TNFRSF11B TNFSF11 TRAP
